Paper: PMC5474565 (part 2 of 2)
Source: Rummagene, which extracts columns of genes from supplementary tables. Genes are given as human symbols even where the study used another organism, and not in the table's order.

Column: onc2016488x2.xlsx-Table_S4_MLL_Target_Genes-THP-1_MLL-AF9_target_genes
Caption: Click here for additional data file
Genes (854): AAK1, AARS2, ABCB10, ABHD16A, ACAT2, ACBD3, ACIN1, ACTN4, ADAMTS15, ADAMTSL4, ADAR, ADGRA2, ADGRL2, ADIPOR1, ADORA1, AFF1, AFG1L, AGPAT1, AGPAT4, AGTRAP, AHRR, AIDA, AIF1, AIG1, AIP, AK4, AK9, AKAP1, AKIRIN2, AKR1A1, AKT3, ALDH9A1, AMD1, AMIGO2, ANK1, ANKHD1-EIF4EBP3, ANKRD11, ANKRD18A, ANKRD18B, ANKRD30BL, ANKRD45, ANKS1A, ANXA4, ANXA6, AP1B1, AP2M1, APLP2, ARAP1, ARF1, ARHGAP25, ARHGEF10, ARHGEF11, ARHGEF2, ARID1A, ARID1B, ARID4B, ARL8B, ARMC2, ARMC5, ARMH1, ARPC2, ARPC5, ARRB1, ASAP1, ASAP2, ASCC2, ASH2L, ASPM, ATF6B, ATG5, ATG7, ATP1A1, ATP1B1, ATP2B4, ATP6V1C1, B3GALNT2, B3GNT2, B3GNT7, B4GALT1, BAALC, BACH2, BAG6, BANP, BATF3, BCAN, BCL2, BCL9L, BEST1, BIN2, BIN3, BLTP3A, BMF, BMP8A, BMP8B, BRD3, BRD4, BRI3, BTBD9, C19orf81, C1orf105, C1orf162, C1orf56, C20orf96, C8orf44-SGK3, CA14, CACNA1E, CALM2, CALU, CAPN2, CAPZA1, CASQ1, CAT, CBY3, CC2D1B, CCDC12, CCDC149, CCDC200, CCDC25, CCDC71, CCL3, CCM2, CCM2L, CCN4, CCR2, CD164, CD300A, CD37, CD82, CDC14A, CDC27, CDC50A, CDC5L, CDC73, CDCA5, CDCP2, CDH23, CDK19, CDK6, CELF2, CEP170, CEP192, CEP350, CEP85, CEP85L, CEPT1, CERS2, CFAP141, CFLAR, CGN, CHMP5, CHST11, CHST13, CHSY1, CHURC1-FNTB, CIBAR1, CITED2, CMIP, CNIH4, CNN2, COG2, COL23A1, COMMD3, COPS7B, COQ2, COQ8A, CORO2B, COX19, COX20, COX7A2, CPT2, CREB3L2, CREG1, CS, CSRNP1, CSRP1, CTBP2, CTDSP2, CTNNB1, CXXC5, CYB5R5, CYP7B1, CYRIB, CYTH4, DAZAP2, DCAF5, DCANP1, DCK, DCLRE1C, DCPS, DCTN4, DDX39B, DECR1, DEDD2, DENND1A, DENND1B, DENND3, DENND4B, DERL1, DESI2, DGAT1, DGKG, DGKZ, DHRS9, DHX9, DIPK1A, DLG2, DMRT3, DMRTA2, DNAAF2, DNAJC15, DNAJC5B, DOCK8, DOK2, DOK3, DPH7, DPYSL2, DRC10, DRC9, DUSP3, DUSP6, E2F7, EDEM2, EEF1G, EEFSEC, EHBP1, EHD1, EIF3E, EIF4EBP1, EIF4G1, ELAPOR1, ELF1, ELMO1, ELOC, ENO1, ENTR1, EPB41L2, EPHX1, EPN1, ERI3, ERMP1, ESYT2, EVL, EXOC8, EXOSC3, EXOSC4, EZR, FAAP100, FADS2, FAF1, FAM107B, FAM168A, FAM20B, FAM228B, FAM89A, FANCE, FANK1, FAR2, FBXO28, FBXO5, FCGR2A, FCHO2, FCMR, FDFT1, FGD2, FHAD1, FHOD1, FKBP5, FLAD1, FLI1, FMNL1, FNBP1, FNDC3B, FOXD1, FOXD4, FOXP2, FPR1, FRS3, FSAF1, FSCN1, FUCA2, GABRR2, GALNT2, GATAD2B, GFI1, GGA1, GGA2, GLB1L, GLO1, GLUL, GNAQ, GNAT2, GNG7, GON4L, GPBP1L1, GPR132, GPR68, GRB2, GRK6, GSN, GTF3A, H2AC25, H6PD, HAUS6, HBEGF, HDAC9, HEATR1, HECTD3, HFM1, HGSNAT, HK3, HLA-DMB, HMGN3, HOXA9, HPCAL1, HPS4, HPS6, HRH2, HSH2D, HTR1B, IER5, IFNAR1, IGF2BP2, IKBKE, IL10, IL12RB2, IL17RA, IL21R, IL6R, ILRUN, INPP4A, INSR, INTS3, INTS7, INTS9, IPCEF1, IPO9, IQSEC1, IRAG2, IRAK1BP1, IRAK3, IRF2BP2, IRF8, ISG20L2, ITGA11, ITPKB, ITPR1, JAK2, JMJD1C, KANK1, KBTBD11, KCNAB2, KCNJ1, KCNJ5, KCNK5, KCNN2, KCNQ1, KCNQ5, KDM4C, KDM5B, KHDC4, KIAA1614, KIF21B, KIF26B, KLF10, KLF13, KLHDC9, KMT2A, LAMB3, LAPTM5, LAX1, LCP1, LCP2, LEMD2, LGALS12, LGALS8, LIN7A, LITAF, LMTK3, LOXL2, LRRC41, LRRFIP1, LRTOMT, LSM1, LYN, MACROD1, MACROH2A1, MAD1L1, MAK16, MAN1A1, MANBA, MAP1LC3B2, MAP3K1, MAP3K5, MAPKBP1, MATN2, MBP, MCM9, MCMDC2, MDGA1, MED13L, MED20, MED25, MED26, MEF2D, MEFV, MEX3A, MGAT1, MIDEAS, MINDY1, MLLT1, MOB3A, MORC1, MOV10, MPIG6B, MR1, MRFAP1, MRPL3, MRPL9, MRTFA, MT2A, MTCH1, MTFR2, MUTYH, MVB12B, MXI1, MYB, MYC, MYEOV, MYO1F, MYO1G, NACA, NACC2, NADK, NAGA, NARF, NAT9, NAV1, NBPF1, NBPF20, NBPF8, NCALD, NCF2, NCK2, NDRG1, NEK6, NELFB, NELFE, NEMP2, NFE2, NFE2L1, NFKBID, NHLH2, NID1, NLRC5, NLRP3, NOL4L, NOL6, NOP9, NR1D1, NR1H2, NR1H3, NRDC, NRGN, NSD1, NSL1, NSMAF, NT5DC2, NTPCR, NUCKS1, NUDT3, NUMB, NUP133, NUP210L, OAF, OARD1, OBSCN, ODAD4, OGFRL1, OGG1, ORC1, OSTM1, OTULINL, P2RX7, P4HTM, PACC1, PACSIN2, PAG1, PANX3, PARP1, PBX3, PBXIP1, PCDHGA1, PCM1, PCYOX1L, PDE3A, PDE7A, PDF, PDGFRB, PDSS2, PEBP4, PECAM1, PES1, PFDN2, PFKFB4, PGLS, PGM2, PHACTR2, PHF21A, PHGDH, PHIP, PHKG2, PHLPP1, PI4KB, PIGR, PIK3AP1, PIPOX, PITPNC1, PLA2G15, PLAGL2, PLB1, PLCG2, PLEC, PLEK, PLEKHA2, PLEKHO1, PLK3, PLPBP, PMVK, PNISR, PNKD, PNOC, PNPLA3, PNRC1, POC1A, POMK, PPARD, PPCDC, PPFIA4, PPIF, PPIL4, PPM1F, PPP2R5D, PPP3CC, PRAG1, PRCC, PRDM1, PRDM10, PRDX3, PRKCA, PRKCZ, PRKDC, PRKN, PRPF38B, PRSS36, PSD3, PSMA1, PSMB4, PTCRA, PTPN2, PTPN23, PTPRE, PTTG1IP, PUF60, PUM3, PXT1, PYCR2, QSOX1, QSOX2, RAB11FIP1, RAB31, RAB4A, RABGAP1L, RABGGTA, RAC1, RAD54L, RALGDS, RAPGEF1, RARA, RASSF5, RBBP5, RBM14-RBM4, RCAN2, RCHY1, RCL1, RCSD1, REEP3, REEP4, RELT, RFX5, RHEX, RHOBTB2, RHOG, RHOU, RNF122, RNF170, RNF220, RNF40, RNPEPL1, RPA3, RPL36AL, RPL5, RPRD2, RPS20, RPS6KA2, RPS9, RPTOR, RRM2B, RSL24D1, RSPH9, RUBCNL, RUNX1, RUNX2, RXRA, S100A11, S100A6, SAFB2, SAMD10, SASH1, SAXO1, SCAF11, SCAMP2, SCARA5, SCARB1, SCARB2, SCCPDH, SCYL3, SDCCAG8, SDE2, SELPLG, SEMA4A, SEMA6A, SENP6, SERPINB2, SETD7, SFMBT2, SFT2D2, SFT2D3, SFXN2, SH2B3, SH3BP5L, SH3GL1, SH3PXD2B, SHE, SHISAL2A, SHOX2, SIGMAR1, SIK3, SINHCAF, SKIC2, SLC10A4, SLC11A1, SLC12A3, SLC16A1, SLC17A5, SLC20A2, SLC22A16, SLC25A24, SLC25A44, SLC25A51, SLC29A1, SLC29A3, SLC2A9, SLC35F3, SLC35G2, SLC38A1, SLC38A12, SLC38A2, SLC39A14, SLC45A3, SLC45A4, SLC66A1, SLC6A6, SLC7A6, SLC9A8, SLCO3A1, SMAD3, SMAD7, SMAP2, SMARCA2, SMARCC2, SMG5, SMIM3, SMYD3, SNX16, SNX30, SOBP, SORL1, SORT1, SP9, SPIDR, SQLE, SRGAP2, SRGN, SRP9, SRRT, SRSF3, SSBP3, ST3GAL1, ST3GAL4, ST6GALNAC6, STIM1, STIMATE-MUSTN1, STK10, STK38, STT3A, STUM, STXBP3, SUN2, SUPT16H, SUSD6, SV2A, SYK, SYNGAP1, SYNGR2, SYNJ2, TACC1, TADA3, TAGAP, TAGLN2, TAP2, TARBP1, TBC1D14, TBC1D20, TBC1D2B, TBCC, TCF7L2, TDRD7, TEAD3, TEC, TENT4B, TENT5A, TESK2, TEX2, TFB2M, TFEB, TG, THBS3, THEMIS2, THSD7A, TIE1, TIPE2, TK2, TLE4, TLN1, TLR5, TM2D2, TM9SF4, TMEM123, TMEM242, TMEM53, TMEM87B, TNFAIP8, TNFRSF10B, TNIP1, TNN, TNPO1, TNR, TNS3, TOMM20, TOMM5, TOP1MT, TOR1AIP2, TP53BP2, TP73, TPM3, TPRN, TPT1, TRA2B, TRABD2A, TRAF3IP3, TRAM2, TRERF1, TRIB1, TRIM11, TRIM25, TRIM35, TRMT1L, TRPS1, TSNAX, TTC7B, TXLNA, TXNDC12, TXNRD2, UBAC1, UBAC2, UBAP2, UBASH3B, UBE2D2, UBE2L3, UBE2R2, UBTF, UBXN11, UCHL5, UCK2, UHMK1, UHRF2, UNC119, UQCC2, USF1, USP2, USP32, USP7, VAMP8, VARS1, VASH1, VAV3, VCPIP1, VEGFA, VIPR1, VOPP1, VPS11, VPS18, VPS45, VXN, WARS1, WDFY4, WDR26, WDR27, WDR5, WDR77, WIPF1, WT1, XPO5, XRN2, YIPF1, YPEL2, YWHAZ, ZBTB24, ZBTB5, ZC3H11A, ZC3H12D, ZC3H3, ZDHHC14, ZEB2, ZHX2, ZMIZ1, ZNF124, ZNF250, ZNF251, ZNF395, ZNF414, ZNF496, ZNF516, ZNF521, ZNF536, ZNF595, ZNF687, ZNF688, ZNF695, ZNF7, ZNF710, ZNF76, ZSCAN2, ZYX

Column: onc2016488x2.xlsx-Table_S4_MLL_Target_Genes-THP-1_MLL_wt_target_genes
Caption: Click here for additional data file
Genes (70): ALOX5AP, ANXA1, BARD1, BAZ2B, CCDC170, CEP57L1, CLTC, CMSS1, CPEB3, CPEB4, CTSH, CYTIP, DCAF6, DLGAP5, DOCK10, DOCK4, EYS, FNIP2, GABRR1, GBF1, GMFB, GPATCH2, GRAP2, HTR4, IQCJ-SCHIP1, IQGAP1, IREB2, ITGB3, KANSL1, KCNJ16, KMT2A, LIMS1, LPCAT2, MCMBP, MITF, MOB1B, MOXD1, NCOA5, NOXRED1, NR1I2, PALLD, PCCA, PIK3R3, PITPNB, PPP2R5E, PTCHD4, PTPN2, RAB21, RABGAP1L, RFX3, RHOBTB3, RNLS, SEC23IP, SIL1, SLC9A9, SNCG, SNX27, SPAG17, SREK1IP1, STK39, STOM, SUPT3H, TANK, TMEM182, TNFSF18, USP24, XPR1, YWHAQ, ZDHHC17, ZNF148

Column: onc2016488x2.xlsx-Table_S4_MLL_Target_Genes-MV4-11_MLL-AF4_target_genes
Caption: Click here for additional data file
Genes (1388): AATF, ABCA10, ABCC4, ABCD2, ABHD10, ABHD12B, ABHD17B, ACAT1, ACBD4, ACP4, ACSF2, ACSL1, ACTN4, ADAM17, ADAM28, ADAM9, ADAMTSL4, ADAP1, ADARB1, ADD3, ADGRE1, ADGRE2, ADGRE5, ADIPOR2, AFF3, AGAP2, AHI1, AHRR, AIF1, AIRIM, AKAP11, AKAP8, AKAP8L, AKNA, AKR1A1, AKR7A2, AKT3, ALG5, AMD1, AMPD3, ANGEL2, ANGPT1, ANKH, ANKHD1-EIF4EBP3, ANKLE2, ANKMY2, ANKRD27, ANKRD28, ANKRD30BL, ANKRD33B, ANKRD40, ANKRD44, ANKRD46, ANO8, ANP32B, ANXA1, AP2A1, AP2S1, AP3B1, AP3D1, AP3M1, AP3M2, AP4E1, AP5B1, ARF1, ARGLU1, ARHGAP18, ARHGAP22, ARHGAP25, ARHGDIB, ARHGEF10, ARHGEF18, ARHGEF3, ARHGEF7, ARID1A, ARL11, ARL8A, ARL8B, ARMC1, ARMC9, ARPC2, ARPP19, ASAH1, ASH2L, ASPH, ASPHD2, ASS1, ATE1, ATF3, ATG10, ATG16L1, ATG3, ATP1A1, ATP6V1C1, ATP6V1G1, ATP6V1H, ATP8A2, ATP8B4, ATPSCKMT, ATRN, AVEN, AXL, AZIN1, AZIN2, B2M, B3GALNT2, BAALC, BAGE4, BAHCC1, BAX, BAZ2B, BCL2, BCL3, BCLAF1, BICRA, BIN3, BIRC6, BLOC1S6, BLVRB, BNIP2, BOP1, BPNT2, BRCA2, BRD4, BRME1, BTBD1, BUB1B, C11orf97, C19orf38, C19orf47, C2orf81, C3, C3orf80, C8orf34, C8orf44-SGK3, C8orf74, C9orf72, CAAP1, CAB39, CAB39L, CACNA1A, CAGE1, CAMKK2, CAP1, CAPNS1, CAPRIN1, CARD8, CARS2, CATSPERQ, CBL, CBLL1, CBX5, CCDC102A, CCDC117, CCDC122, CCDC127, CCDC148, CCDC149, CCDC152, CCDC200, CCDC25, CCDC60, CCDC61, CCDC71L, CCDC80, CCM2L, CCNA1, CCNI, CCNL1, CCPG1, CCR1, CCR3, CCSAP, CCT8, CD164, CD1C, CD300LB, CD38, CD48, CD70, CD72, CD9, CDC14A, CDC16, CDC25C, CDC27, CDC37, CDC42EP3, CDCA7, CDCA7L, CDH18, CDH23, CDK13, CDK6, CDKN2A, CEACAM18, CEACAM3, CEACAM4, CEBPA, CEBPG, CEBPZ, CELF2, CEP104, CEP350, CEP85, CERS2, CERS6, CFAP418, CGAS, CGGBP1, CHAMP1, CHD1, CHD7, CHD9, CHERP, CHMP5, CHP1, CHRAC1, CHRNB1, CHRNB3, CHSY1, CIAO2A, CIC, CKB, CKS2, CLASP2, CLDN10, CLEC2D, CLEC4G, CLIC4, CLK1, CLN5, CLN8, CLNS1A, CLYBL, CMC2, CNIH4, CNN2, CNOT7, CNTRL, COA5, COG3, COG4, COL22A1, COL4A2, COPA, COPS4, COPS5, COQ2, COX20, CPA6, CPAP, CPLANE1, CPQ, CPSF6, CPT1A, CRADD, CRLF3, CRLS1, CRTC3, CRYL1, CSDE1, CSGALNACT1, CSK, CSMD1, CSMD3, CTDP1, CTDSP2, CTHRC1, CTNNB1, CTU1, CUEDC1, CUL4A, CXCR4, CYP19A1, CYP7B1, CYSTM1, CYTH4, DAAM1, DAB2, DAG1, DAGLB, DAP, DAZAP2, DCAF8, DCC, DCLK1, DCP1B, DCSTAMP, DCTN4, DCUN1D2, DCXR, DDX21, DDX23, DDX39B, DDX50, DEDD2, DENND10, DENND1A, DENND2B, DENND2D, DENND3, DENND4A, DEPTOR, DGCR8, DHDDS, DHFR, DHRS12, DHX29, DHX9, DIAPH1, DIAPH3, DIDO1, DLEU7, DLG2, DMTF1, DNAAF11, DNAI4, DNAJC15, DNAJC5B, DNAJC7, DNAJC8, DNASE2, DNM2, DNMT1, DNMT3L, DOCK10, DOCK4, DOCK5, DOCK9, DOK2, DPF2, DPM1, DPYS, DPYSL2, DRAM2, DRC8, DRC9, DROSHA, DTNBP1, DTX4, DUSP22, DUSP3, DUSP6, DUT, DYNC1LI2, DYNLT2, DYRK1B, EBAG9, ECH1, ECSIT, EFR3A, EGR1, EID2B, EIF2S2, EIF3E, EIF3F, EIF3H, EIF3M, EIF4B, EIF4EBP1, EIF4G2, ELAVL1, ELF2, ELK4, ELL, ELMO2, ELOF1, EMB, EMC2, EMILIN2, EML6, ENO1, ENPP2, ENTPD1, ENTPD4, EP400, EPM2AIP1, EPS15L1, ERAP2, ERG, ERGIC2, ERI1, ERLIN1, ERN1, ESD, ESPL1, ESYT2, ETFB, ETNK1, ETV6, EXD3, EXOSC5, EYA3, F3, FABP5, FAH, FAM110B, FAM120B, FAM135B, FAM167A, FAM220A, FAM227B, FANK1, FARP1, FARSB, FASTKD3, FBXL13, FBXO16, FBXO25, FBXO33, FBXO5, FBXW7, FCGBP, FCGR2C, FER1L6, FFAR2, FGD3, FGF10, FLT1, FLT3LG, FNDC3A, FNDC3B, FNIP1, FNTA, FOS, FOSB, FOXJ3, FOXN2, FOXN3, FOXP1, FOXP2, FPR3, FRG1, FRG2, FRS3, FRY, FRYL, FSD2, FXR2, FYB1, FYRD1, G3BP2, GAB2, GABRR2, GANC, GATAD2A, GBP2, GDAP1, GDAP2, GDI2, GFI1, GGA1, GHR, GIGYF2, GIPC1, GLS, GLUL, GLYR1, GMFG, GML, GNA13, GNAQ, GNAS, GNG7, GNLY, GOLGA4, GOLGA7, GOLGA8M, GOLGA8O, GOLGA8R, GOLIM4, GP6, GPATCH2L, GPATCH8, GPC5, GPCPD1, GPR19, GRAMD2B, GRAP2, GSDMC, GSPT1, GSR, GTF2A1, GTF2E2, GTF2IRD2B, GTF3A, GTPBP2, H2AC16, H3-3B, H4C15, HADHA, HAUS8, HDIP1, HDLBP, HEATR3, HEATR6, HECTD1, HEXA, HFM1, HIPK1, HIPK3, HIVEP3, HLA-DMB, HMBOX1, HMGCS1, HMGN1, HMX3, HNRNPA3, HNRNPAB, HNRNPD, HNRNPLL, HNRNPUL1, HOMER1, HOOK2, HOXA9, HPS5, HRH2, HSPA8, HSPA9, HSPD1, HSPH1, ICA1, ICAM1, ICE1, IDO2, IFNAR2, IFNGR1, IFT54, IFT56, IFT80, IGF2BP2, IGF2R, IGSF23, IKZF1, IL12RB1, IL17RA, IL18, IL1RAP, IL31RA, IL4I1, IL7R, ILRUN, ING4, INO80, INPP5D, INSR, INTS14, INTS8, INTS9, IPO5, IQGAP1, IRAK3, IREB2, IRF2BP2, ISY1-RAB43, ITCH, ITGA4, ITM2B, ITPKC, ITPRID2, IVNS1ABP, JAML, JMJD1C, JOSD1, JRK, KANSL1, KAT6A, KATNAL1, KATNAL2, KBTBD2, KBTBD6, KCNC3, KCNE1, KCNIP1, KCNJ12, KCNN2, KCNQ1, KCNQ3, KCTD15, KCTD3, KDM2B, KHDC4, KHSRP, KIAA0319L, KIAA0825, KIF13B, KIF14, KIF21B, KIFC1, KIR3DL2, KLF10, KLF9, KLHL2, KLHL26, KLHL8, KLLN, KMT2A, KMT2C, KMT5A, KPNA3, KPTN, KRT8, LAMA3, LANCL2, LAP3, LATS2, LCP2, LDHA, LDLR, LDLRAD4, LEMD2, LETM1, LHFPL6, LIG4, LILRA1, LILRA2, LILRA5, LILRB2, LMBRD2, LMNB1, LMO2, LNX2, LONP1, LONRF1, LPCAT1, LRCH1, LRIF1, LRP12, LRRC37A, LRRC37A3, LRRC8D, LRTM3, LSM14A, LTBP4, LY6H, LYN, LYSMD2, LYST, LZTS1, MACROH2A1, MAG, MAN1A1, MANBAL, MAP1S, MAP2K3, MAP2K7, MAP3K1, MAPK6, MARK3, MARS2, MATR3, MAU2, MAX, MBNL2, MBOAT7, MBP, MCM9, MCMDC2, MCOLN1, MCPH1, MCUR1, MED10, MED12L, MED13L, MED20, MEF2C, MEF2D, MEGF8, MEMO1, METTL17, MFHAS1, MFSD1, MIA3, MICU2, MIDEAS, MIER2, MKLN1, MKNK2, MLLT1, MOB1A, MOB3B, MORC3, MORF4L1, MPIG6B, MPO, MPV17, MR1, MRFAP1, MRPL15, MRPL33, MRPL36, MRPS28, MRPS31, MS4A15, MSC, MSRA, MTDH, MTF1, MTHFD2, MTMR12, MTMR6, MTMR9, MTRF1, MTUS2, MXD1, MXI1, MYB, MYBL1, MYCBP2, MYH14, MYL12A, MYO10, MYO16, MYO1F, MYO9B, MYOM2, N4BP2, NAA50, NADK2, NAIP, NAP1L1, NAPB, NAV1, NAXD, NBN, NBPF1, NBPF20, NBPF8, NCALD, NCAPH2, NCBP2, NCOA2, NDC1, NDUFAF6, NDUFC1, NECTIN2, NEIL2, NEK3, NEK7, NEK9, NEMP2, NEXN, NF1, NFATC1, NFE2L3, NFIL3, NFIX, NFKBID, NINJ2, NKAIN3, NLE1, NLRP12, NLRP2, NLRP4, NLRP6, NMD3, NOD1, NOP16, NOP58, NOTCH2, NPR2, NPR3, NQO2, NR3C1, NR6A1, NREP, NRF1, NRG1, NRIP1, NSD1, NSD3, NSUN2, NT5C2, NT5C3A, NUBP1, NUCKS1, NUDCD1, NUDT15, NUDT5, NUFIP1, NUGGC, NUMB, NUMBL, NUP37, NUP54, NUP58, NXF1, OARD1, OCSTAMP, ODAD1, OGA, OLFM2, OPTN, ORC2, OSBPL8, OSM, OTULIN, OTULINL, OXCT1, OXGR1, OXR1, P2RX1, P2RX7, PABPC1, PAF1, PAG1, PAICS, PAIP1, PAK2, PAM16, PARL, PARN, PARP4, PARP8, PBK, PBLD, PBRM1, PCBD2, PCCA, PCDHGA1, PCF11, PCID2, PCM1, PCMTD1, PDCD2L, PDE12, PDE3A, PDE7A, PDIK1L, PDLIM2, PDS5B, PDXDC1, PDZD2, PEBP4, PET117, PEX2, PGAP2, PGBD2, PGD, PGPEP1, PHF21A, PHIP, PHKB, PHLPP1, PIAS1, PID1, PIGBOS1, PIGF, PIH1D2, PIK3C2A, PIK3R6, PINX1, PIP4P2, PIPOX, PITPNC1, PITX1, PIWIL2, PKIB, PKM, PLA2G4A, PLAUR, PLCB4, PLEC, PLEK, PLEKHA2, PLEKHF1, PLEKHG2, PLEKHG7, PLIN3, PLK3, PLVAP, PMAIP1, PMS2, PNKD, PNKP, PNO1, PNOC, PNRC2, POFUT3, POLDIP3, POLG, POLR3A, POMP, POU2F2, PPARG, PPAT, PPIF, PPM1B, PPP1CC, PPP1R13L, PPP1R14C, PPP1R8, PPP2CB, PPP2R2A, PPP2R3A, PPP3CA, PPP3CC, PPP6R1, PPP6R3, PRAG1, PRC1, PRICKLE1, PRKCB, PRKCE, PRKD2, PRKDC, PRLR, PROSER1, PRP4K, PRPF19, PRPF38B, PRPF39, PRR36, PRUNE2, PSD3, PSIP1, PSMA1, PSMA3, PSMA6, PSMB7, PSMD1, PSME3IP1, PSMG3, PSPC1, PTDSS1, PTGER4, PTGES3, PTPN14, PUM3, PURB, PXK, PYGM, QNG1, QSER1, QTGAL, R3HCC1, RAB21, RAB27A, RAB29, RAB2A, RAB37, RAB40C, RAB43, RAD1, RAD21, RAD54B, RANBP3, RAP2A, RASA3, RASSF2, RB1, RB1CC1, RBKS, RBL1, RBM14-RBM4, RBM26, RCAN1, REEP1, REEP3, REEP4, RELB, RETREG1, REV3L, RFTN1, RFX1, RFX2, RFXAP, RGCC, RGPD1, RGSL1, RHEB, RHOBTB3, RIDA, RIMOC1, RIMS2, RIOK3, RMDN1, RNF103-CHMP3, RNF114, RNF13, RNF169, RNF175, RNF38, RNF7, RNLS, ROCK1, ROR2, RP1L1, RPF1, RPH3AL, RPL11, RPL21, RPL5, RPL7, RPS19, RPS20, RPS29, RPS6KA5, RRAS, RREB1, RRP12, RRP8, RSBN1, RSL24D1, RUBCN, RUMY2, RUMY3, RUMY4, RUNX1, RUNX2, RXFP2, RXRB, S100A11, S1PR4, SACS, SAE1, SAFB2, SAMD12, SAP18, SAR1A, SATB1, SATB2, SBF2, SBNO2, SCAF11, SCARA5, SCLT1, SCRIB, SDC2, SDCBP, SDF2, SEC31A, SELPLG, SENP5, SENP6, SEPHS2, SERF2, SERPINE3, SERTAD2, SETD2, SETD7, SETMAR, SETX, SFMBT2, SFPQ, SFT2D3, SFTPC, SGTA, SH2D4A, SH3BP2, SH3GL1, SH3RF2, SH3RF3, SHANK1, SHANK2, SHC4, SHQ1, SIAH3, SIGLEC8, SIN3B, SINHCAF, SIPA1L3, SIRT2, SIRT5, SIRT6, SLC11A1, SLC12A7, SLC13A3, SLC16A1, SLC18A1, SLC1A3, SLC1A4, SLC20A2, SLC25A15, SLC25A19, SLC25A23, SLC25A37, SLC25A44, SLC27A1, SLC2A1, SLC30A5, SLC35F2, SLC36A4, SLC38A1, SLC38A10, SLC38A2, SLC39A10, SLC3A2, SLC43A1, SLC44A1, SLC44A2, SLC46A3, SLC48A1, SLC7A1, SLCO5A1, SLTM, SLX9, SMAP2, SMARCA4, SMARCAL1, SMARCC2, SMC6, SMURF1, SMYD3, SNPH, SNRNP70, SNTB1, SNTG1, SNX14, SNX16, SNX5, SOD1, SORT1, SOS2, SP3, SPAG1, SPART, SPATA13, SPATA6L, SPEF2, SPG21, SPI1, SPIDR, SPINT2, SPTBN4, SRGAP2C, SRGN, SRSF4, SRSF7, SSH2, ST13, ST14, ST3GAL3, ST6GAL1, ST7L, ST8SIA5, STARD13, STARD3NL, STAU2, STK3, STK38L, STMN1, STMP1, STRAP, STX11, STX12, SUB1, SUCLA2, SUGP1, SUGP2, SUGT1, SUPT16H, SWSAP1, SYCE2, SYF2, SYK, SYNGR4, SYT3, TACC1, TADA3, TAF2, TANK, TAOK1, TAOK3, TARBP1, TARS1, TBC1D2B, TBC1D4, TBC1D5, TBC1D7, TBC1D8, TCEA1, TDRD3, TEX10, TEX30, TFAM, TFB2M, TFDP1, TGDS, TGFBR1, THAP1, THUMPD3, TIGD4, TIMM23B, TIPE1, TIPE2, TK2, TLR2, TM2D2, TM9SF3, TM9SF4, TMBIM6, TMCO1, TMED5, TMED8, TMEM116, TMEM126A, TMEM131, TMEM209, TMEM238, TMEM242, TMEM255B, TMEM268, TMEM272, TMEM64, TMEM68, TMF1, TMTC4, TMX1, TNFRSF10B, TNFRSF10D, TNFSF12, TNFSF13B, TNFSF14, TNFSF9, TNKS, TNPO1, TOP1, TOP1MT, TOP2B, TOR1AIP2, TOX, TPM4, TPP2, TPT1, TPTEP2-CSNK1E, TRA2B, TRAPPC10, TRAPPC6A, TRAPPC6B, TRAPPC9, TRIB3, TRIM25, TRIM33, TRIM35, TRIO, TRMT10C, TRMT11, TRPC4, TRPM4, TRPS1, TSEN2, TSEN54, TSGA10, TSHZ3, TSNARE1, TSPAN16, TSPAN3, TSPOAP1, TTC28, TTC32, TTC33, TUBA1B, TUBB1, TUBGCP3, TUT4, TXK, TXNDC11, TXNDC9, TYK2, U2AF2, UBA52, UBALD2, UBC, UBE2D3, UBE2V2, UBE2W, UBE4A, UBL3, UBP1, UBR4, UBR5, UBTF, UBXN2B, UCHL5, UFM1, UGT3A2, UHRF1, UHRF2, UIMC1, UNC5C, UNC5D, UNC93B1, UPF1, UQCRB, URAD, URI1, USP12, USP22, USP24, USP3, USP31, USP32, USP34, USP4, USP47, USP48, USP7, USPL1, VAPA, VAV3, VCAM1, VDAC3, VEZF1, VMP1, VPS13B, VPS35, VPS36, VPS45, VPS53, VRK3, VWA3B, VWA8, VXN, WASF1, WDPCP, WDR27, WDR43, WDR70, WDR75, WDR77, WDR87, WNK1, WRNIP1, WT1, WWP1, XAB2, XKR6, XPC, XPO4, XPO6, XRCC1, XRCC5, XRRA1, YARS1, YBX1, YEATS2, YIF1B, YWHAZ, ZBTB10, ZBTB2, ZBTB40, ZBTB43, ZBTB7A, ZC3H10, ZC3H12D, ZC3H13, ZC3H15, ZC3H3, ZC3H4, ZC3H8, ZC3HAV1, ZCCHC7, ZCCHC8, ZDHHC20, ZEB2, ZFAND1, ZFAT, ZFP36L2, ZFR, ZMIZ1, ZMYM2, ZMYND11, ZNF219, ZNF280D, ZNF296, ZNF324, ZNF34, ZNF451, ZNF490, ZNF507, ZNF546, ZNF574, ZNF595, ZNF622, ZNF706, ZNF77, ZNF780A, ZNF800, ZNF804A, ZNG1A, ZNG1E, ZSWIM4, ZSWIM9, ZXDC, ZYX, ZZZ3

Column: onc2016488x2.xlsx-Table_S4_MLL_Target_Genes-MV4-11_MLL_wt_target_genes
Caption: Click here for additional data file
Genes (284): ABCC2, ABCC6, ABCG1, ABHD12, ABTB2, ACSBG1, ADAM12, ADAM8, ADAMTS14, ADGRG1, AGBL1, AGBL4, AGPAT4, AK4, ANK3, ANKRD23, ANKS1B, AP3S2, ASAP2, ASCL4, ATP2B4, ATP8A1, ATXN2, ATXN7, B4GALNT3, BIN1, BLACAT1, BLNK, BOC, BRD1, BRF1, BRI3, C1orf105, C1orf167, C1orf198, C22orf23, C3orf52, CACNA1E, CACNA2D3, CAMKK1, CCDC167, CCDC6, CCL1, CCR6, CD82, CD9, CDC42BPB, CDCP2, CDKAL1, CHLSN, CHN2, CLDN19, CLTA, CLTCL1, CPVL, CRTAP, CRY2, CSF2, CTIF, CTNNBL1, CTR9, CUBN, CUX1, CXCL13, DAAM1, DCPS, DCTD, DEF8, DENND11, DGCR2, DHX36, DIS3L2, DLGAP4, DNAH11, DNAI1, DNM1, DNMT3A, DVL3, ECE1, EFHD2, EGF, EHD4, EIPR1, EPAS1, EPHB4, EPS8L3, ERCC6L2, EYS, FAM110A, FAM219A, FANCC, FBRSL1, FHIT, FMN1, FRMD3, FXR1, FYN, GAB3, GABBR2, GABRB3, GALNT2, GAS7, GLG1, GLIS3, GLRX3, GOLGA8B, GOLGA8S, GPR62, GPT2, GREB1, GRID1, GTF3C5, HADH, HAL, HECW1, HIC2, HOXB3, IBTK, IFFO1, IFFO2, IFNA8, IL16, IL21R, IQSEC3, ITGAE, ITGB3, ITPK1, ITPRIP, KANK1, KCNMA1, KCNN3, KCNQ1, KDM4C, KIAA0408, KIAA1614, KIF13A, KIF6, KRABD3, KRT79, KRT80, LGALS12, LGALS9B, LIPC, LITAF, LPP, LRP1, LRP8, LRRC47, LRRC4C, MAD1L1, MBP, MCRS1, MDN1, MED12L, MGARP, MINK1, MORC1, MPRIP, MSN, MX2, MYO1D, NAPG, NBPF20, NCAM2, NECTIN1, NEDD9, NFAM1, NFATC1, NFATC2, NLRC3, NLRC5, NOL4L, NPAS2, NRXN2, NTM, NTRK3, NYNRIN, OLFML1, OLFML2B, OTUD3, OTUD5, P2RY8, PADI1, PANK4, PAPLN, PAX8, PBX1, PCOLCE2, PDIA5, PES1, PI4KA, PLB1, PMS1, POLD2, PPFIBP2, PPP1R16B, PPP1R1B, PPP2R5C, PRKAG2, PRKCA, PRMT7, PRR5, PRRC2B, PSEN2, PSTPIP1, PYCR2, PYROXD1, RAB27B, RAB31, RAB3GAP2, RAB9A, RALGAPA2, RASGRF1, RASGRP3, RBM19, RHBDF2, RIMS3, RMI2, RNF144A, RPIA, RSU1, RTN4R, RXRA, S100A16, S100A6, S100A8, SAP30BP, SCAP, SCYL3, SEC11C, SELENBP1, SERPINA1, SERPINB3, SETBP1, SH3PXD2A, SH3TC2, SHB, SLC12A3, SLC25A13, SLC35B4, SLC37A2, SLC38A12, SLC39A11, SLC6A9, SLCO3A1, SLCO4A1, SLPI, SMOC1, SMOC2, SOX6, SPON1, SRGAP3, STK25, STK32C, STX3, STXBP6, SYNDIG1, TAB2, TBC1D22A, TFCP2L1, TJAP1, TM4SF1, TM4SF4, TMEM164, TMEM41A, TMPRSS3, TNN, TNS1, TOGARAM2, TREM2, TSPAN14, TTC21A, UBASH3A, VAC14, VIPR1, VPS35, WDFY4, WDR25, XYLT1, ZNF532, ZNF618, ZNF695, ZNF710, ZNF74

Column: onc2016488x2.xlsx-Table_S4_MLL_Target_Genes-MLL_fusion_common_target_genes
Caption: Click here for additional data file
Genes (234): ACTN4, ADAMTSL4, AHRR, AIF1, AKR1A1, AKT3, AMD1, ANKHD1-EIF4EBP3, ANKRD30BL, ARF1, ARHGAP25, ARHGEF10, ARID1A, ARL8B, ARPC2, ASH2L, ATP1A1, ATP6V1C1, B3GALNT2, BAALC, BCL2, BIN3, BRD4, C8orf44-SGK3, CCDC149, CCDC200, CCDC25, CCM2L, CD164, CDC14A, CDC27, CDH23, CDK19, CDK6, CELF2, CEP350, CEP85, CEPT1, CERS2, CHMP5, CHSY1, CHURC1-FNTB, CNIH4, CNN2, COQ2, COX20, CTDSP2, CTNNB1, CYP7B1, CYTH4, DAZAP2, DCTN4, DDX39B, DEDD2, DENND1A, DENND3, DHX9, DIPK1A, DLG2, DNAJC15, DNAJC5B, DOCK8, DOK2, DPYSL2, DRC9, DUSP3, DUSP6, EIF3E, EIF4EBP1, ENO1, ESYT2, FANK1, FBXO5, FNDC3B, FOXP2, FRS3, GABRR2, GFI1, GGA1, GLUL, GNAQ, GNG7, GTF3A, HFM1, HLA-DMB, HOXA9, HRH2, IGF2BP2, IL17RA, ILRUN, INSR, INTS9, IRAK3, IRF2BP2, JMJD1C, KCNN2, KCNQ1, KHDC4, KIF21B, KLF10, KMT2A, LCP2, LEMD2, LYN, MACROH2A1, MAN1A1, MAP3K1, MBP, MCM9, MCMDC2, MED13L, MED20, MEF2D, MIDEAS, MLLT1, MPIG6B, MR1, MRFAP1, MXI1, MYB, MYO1F, NAV1, NBPF1, NBPF20, NBPF8, NCALD, NEMP2, NFKBID, NSD1, NUCKS1, NUMB, OARD1, OTULINL, P2RX7, PAG1, PCDHGA1, PCM1, PDE3A, PDE7A, PEBP4, PHF21A, PHIP, PHLPP1, PIPOX, PITPNC1, PLEC, PLEK, PLEKHA2, PLK3, PNKD, PNOC, PPIF, PPP3CC, PRAG1, PRKDC, PRPF38B, PSD3, PSMA1, PUM3, RBM14-RBM4, REEP3, REEP4, RHOBTB2, RPL5, RPS20, RSL24D1, RUNX1, RUNX2, S100A11, SAFB2, SCAF11, SCARA5, SDCCAG8, SELPLG, SENP6, SETD7, SFMBT2, SFT2D3, SH3GL1, SINHCAF, SLC11A1, SLC16A1, SLC20A2, SLC25A44, SLC38A1, SLC38A2, SMAP2, SMARCC2, SMYD3, SNX16, SORT1, SPIDR, SRGAP2, SRGN, SUPT16H, SYK, TACC1, TADA3, TARBP1, TBC1D2B, TFB2M, TIPE2, TK2, TM2D2, TM9SF4, TMEM242, TNFRSF10B, TNPO1, TOP1MT, TOR1AIP2, TPT1, TRA2B, TRIM25, TRIM35, TRPS1, UBAC2, UBTF, UCHL5, UHRF2, USP32, USP7, VAV3, VPS45, VXN, WDR27, WDR77, WT1, YWHAZ, ZC3H12D, ZC3H3, ZEB2, ZMIZ1, ZNF595, ZYX

Column: onc2016488x2.xlsx-Table_S6_MA9_Enhancers_-_Genes-Genes_Closest_to_MLL-AF9_enhancers_within_the_same_TAD
Caption: Click here for additional data file
Genes (218): ABCA1, ACBD3, ADAM10, ADSS2, AFF1, AFF3, AHNAK, AK9, ALG10, AMD1, AMN1, ARHGAP25, ARID1B, ASAP2, ATF3, B3GALNT2, BAG1, BCL2, BOD1, BRD3, BTBD9, BTG2, C6orf120, CACNA1E, CBX4, CBX8, CCDC200, CCDC40, CCR1, CD1D, CD300LF, CDIPT, CEBPA, CERK, CHD7, CHST11, CIAO1, CLEC11A, CMIP, CORO1C, CPQ, CREB3L2, CSF1R, CSTF3, CTSB, CXXC5, CYB561, DENND3, DERL1, DHX38, DNM1L, DOK2, DPP7, DUSP10, DUSP4, DUSP7, EEFSEC, EGFL7, EIF3E, ELMO1, ENSA, EPS8L3, ESYT2, EVL, F3, FAIM, FBXL5, FBXO7, FBXO9, FCHSD2, FIGNL1, FLNB, FOXO3, FOXP1, FOXP2, FRG1, FUT4, FZD2, FZD6, GATB, GLUL, GNAI3, GSE1, GTF2A2, H3-3A, HIPK2, HIVEP2, HLX, ICOSLG, IDH2, IER5, IL6R, INPP4A, INTS10, IRX3, ITGA5, IVD, KCNQ1, KDM4C, KHDC1, KIT, KIZ, KLF13, KLLN, LCOR, LEMD2, LEPR, LRRC8D, LYN, MACROD1, MAN1A1, MAP3K1, MAPK6, MAPKAP1, MCCC2, ME2, MICAL2, MRPS10, MRPS18A, MS4A7, MTIF3, MVB12B, MYBL2, MYH9, MYO5A, NCALD, NCK2, NCOA3, NEK6, NUDT14, OCIAD2, ODC1, OLA1, OLFML3, P2RX4, PACSIN2, PARP8, PDE7A, PGAM1, PHLPP1, PHYKPL, PIM1, PLCG2, PLEKHF2, PPARD, PPIF, PPP2R2A, PRKCA, PRMT2IP, PSMA6, PTBP2, QTGAL, RAE1, RBM34, RBPJ, RHOBTB2, RHOU, RMI2, RNF19A, RRP1, RTL10, RTN4, RUNX1, RUNX2, SCARB1, SCCPDH, SIRAL1, SLC12A5, SLC25A51, SLC35E1, SLC38A2, SLC6A6, SMAD3, SNX30, SNX9, SP3, SPI1, SPIDR, SRF, SSBP3, SSH1, ST3GAL2, ST6GALNAC2, STARD3NL, STXBP5, SUMF1, TAF1A, TAGAP, TAP2, TAPT1, TBC1D8, TBCC, TBL1XR1, THTPA, TNS3, TOP1, TPTE, TRERF1, TRIB1, UBASH3B, UBTD2, ULK4, VASP, VAV2, VAV3, VCP, VEGFA, WBP4, WDR26, WIPF1, WT1, XXYLT1, ZBTB10, ZBTB18, ZCCHC2, ZMIZ1, ZNF521, ZNF710

Column: onc2016488x2.xlsx-Table_S8_MA9_Target_Genes_PCA-MLL-AF9_target_genes_in_PC1
Caption: Click here for additional data file
Genes (46): ADAMTS15, ADGRL2, ANKRD18B, ANKRD45, ASPM, B3GNT7, CCL3, CDCA5, CSRNP1, DMRTA2, FCGR2A, FGD2, FOXD1, FOXP2, FPR1, GFI1, HK3, HLA-DMB, IQSEC1, IRAK1BP1, KCNN2, KCNQ5, MEFV, MYB, NCF2, NFKBID, NLRP3, ORC1, PHGDH, PNPLA3, PRDM1, PTPRE, SERPINB2, SHOX2, SLC10A4, SLC11A1, SLC39A14, SOBP, THEMIS2, THSD7A, TLR5, TRIB1, TRPS1, VIPR1, VLDLR, WT1

Column: onc2016488x2.xlsx-Table_S8_MA9_Target_Genes_PCA-MLL-AF9_target_genes_in_PC2
Caption: Click here for additional data file
Genes (43): ADGRL2, AK4, ANKRD18B, BAALC, C1QTNF7, CACNA1E, CDCA5, CHST13, COL23A1, DMRTA2, DNAJC5B, EEF1G, FADS1, FOXD1, FOXP2, FSCN1, HDAC9, IPCEF1, KCNN2, KIF26B, LIN7A, MEX3A, MPIG6B, MYC, NFE2, NRGN, NT5DC2, PBX3, PHGDH, RHEX, RPS9, RUBCNL, SAMD10, SFMBT2, SHOX2, SLC2A9, SLC45A3, SMYD3, SOBP, SV2A, THSD7A, TIE1, ZNF521

Column: onc2016488x2.xlsx-Table_S9_Differential_TFs-name
Caption: Click here for additional data file
Genes (143): AR, BNC2, EGR1, EGR2, ELF2, ELK1, ERF, ERG, ESR2, ESRRG, ETS2, ETV1, ETV3, ETV5, FIZ1, GLIS1, HIVEP3, JAZF1, KLF4, KLF7, MTF1, NR1I2, NR3C1, NR3C2, NR4A1, OSR2, PGR, POU2F1, POU2F2, POU5F2, PPARD, PPARG, RARB, RARG, RLF, RORA, RORB, RREB1, RXRA, TBR1, TBX15, TBX4, TRERF1, VDR, WIZ, WT1, ZBTB20, ZBTB37, ZBTB45, ZBTB7B, ZBTB8A, ZFAT, ZFP3, ZFP69B, ZNF107, ZNF114, ZNF124, ZNF138, ZNF14, ZNF141, ZNF148, ZNF184, ZNF20, ZNF213, ZNF219, ZNF223, ZNF236, ZNF239, ZNF253, ZNF254, ZNF267, ZNF273, ZNF280B, ZNF285, ZNF292, ZNF320, ZNF334, ZNF35, ZNF358, ZNF367, ZNF382, ZNF391, ZNF407, ZNF414, ZNF423, ZNF433, ZNF438, ZNF444, ZNF451, ZNF460, ZNF467, ZNF48, ZNF484, ZNF487, ZNF492, ZNF507, ZNF516, ZNF518B, ZNF521, ZNF525, ZNF532, ZNF536, ZNF564, ZNF574, ZNF577, ZNF579, ZNF581, ZNF598, ZNF600, ZNF608, ZNF618, ZNF626, ZNF628, ZNF630, ZNF641, ZNF644, ZNF649, ZNF652, ZNF660, ZNF662, ZNF667, ZNF678, ZNF680, ZNF682, ZNF697, ZNF704, ZNF711, ZNF726, ZNF736, ZNF737, ZNF750, ZNF780A, ZNF782, ZNF793, ZNF804A, ZNF804B, ZNF813, ZNF827, ZNF835, ZNF841, ZNF850, ZNF865, ZNF93
